Paper: PMC11306633
Source: Rummagene, which extracts columns of genes from supplementary tables. Genes are given as human symbols even where the study used another organism, and not in the table's order.

Column: 41408_2024_1111_MOESM2_ESM.xlsx-ST2_-_panels-Gene_name
Genes (100): ACTB ARHGEF1 ARID1A ARID1B ATP6AP1 ATP6V1B2 B2M BCL10 BCL2 BCL6 BCL7A BCR BTG1 BTG2 BTK CARD11 CCL23 CCND3 CD58 CD70 CD79B CD83 CDC50A CDKN1B CDKN2A CHD8 CIITA CREBBP CTSS DNAH9 DTX1 EBF1 EBF3 EEF1A1 EP300 EVI2A EZH2 FAS FAT4 FOXO1 GNA13 GNAI2 H1-2 H1-4 H1-5 H2AC17 HLA-DMB HVCN1 ID3 IKZF3 IL4R IRF4 IRF5 IRF8 ITPKB KLHL6 KMT2C KMT2D LRRC7 MAP2K1 MAPK1 MEF2B MEF2C MKI67 MYC MYD88 MYOM2 NFKBIZ NLRC5 NOTCH1 NOTCH2 P2RY8 PIM1 POU2AF1 PTEN PTPN1 RB1 RFX5 RHOA RRAGC RRAS S1PR2 SGK1 SMARCA4 SOCS1 SPEN STAT3 STAT6 TAF1 TBL1XR1 TCF3 TLR2 TNFAIP3 TNFRSF14 TP53 U2AF2 UNC5C UPF1 XBP1 ZFP36L1

Column: 41408_2024_1111_MOESM2_ESM.xlsx-ST3_-_gene_mutation_matrix-Unnamed_0; 41408_2024_1111_MOESM2_ESM.xlsx-ST5_-_mutations-Hugo_Symbol
Genes (57): ARID1A ATP6AP1 ATP6V1B2 B2M BCL2 BCL6 BCL7A BTG1 BTG2 CARD11 CCND3 CD58 CD79B CD83 CREBBP CTSS DTX1 EBF1 EEF1A1 EP300 EZH2 FAS FOXO1 GNA13 H1-2 H1-4 H1-5 H2AC17 HLA-DMB HVCN1 IL4R IRF8 ITPKB KLHL6 KMT2D MEF2B MEF2C MYC MYD88 NOTCH1 NOTCH2 P2RY8 PIM1 POU2AF1 RHOA RRAGC S1PR2 SGK1 SMARCA4 SOCS1 STAT3 STAT6 TCF3 TNFAIP3 TNFRSF14 TP53 XBP1
